Source: Rummagene, which extracts columns of genes from supplementary tables. Genes are given as human symbols even where the study used another organism, and not in the table's order.

Genes (17): CCR6, CCR7, CD14, CD19, CD27, CD28, CD38, CD4, CD8A, CXCR3, CXCR5, FAS, HNF1A, IL2, IL7R, LAMP1, TNF
Column: jciinsight-10-195458-s060.pdf-22-Antigen

Paper: PMC12643487
